Paper: PMC10645281
Source: Rummagene, which extracts columns of genes from supplementary tables. Genes are given as human symbols even where the study used another organism, and not in the table's order.

Column: tjg-34-10-1099.nxml--Symbol
Caption: Univariate Cox regression analysis identified 17 genes were associated with the prognosis of READ (**Supplementary Table 2**)  Cox Regression Analysis for the Prognosis-Associated Genes in Rectum Adenocarcinoma Patients from the TCGA DatabaseHR (95% CI)PACACBAGTAKT3ANGPT1ANGPT2APOA1AQP5BCL2BIRC7BMXCA9CCR2CD209CD36CDKN2ACLDN1CLDN2CX3CR1CXCL12CXCL17CXCL8DIRAS3DRD2EEF1A2EPM2AEVA1AFAT4FGF7FGFR2FLNCFLT3GAS1GASTGFRA1GLI3GRIN2BHCRTHSPB7HSPB8HTR2BIFNGIL10IL17AIL23AIL37IL6RITLN1ITPR1KAT2BKISS1KITKLKLK6LEPRLRRK2MAP1BMITFMLXIPLMMP1MMP13MST1MUC5ACMYH11NFE2NGFNGFRNKX2-3NLRP6NOD2NOX4NPC1L1NR3C1NRG1OLR1OSBPL1APAX5PGFPHLPP2PIK3CGPLAC8PLCE1PPARGC1APRKAA2PRKCBPRKCGRAB39BRETSERPINA4SGK1SHHSIX1SLC2A4SNAI1SNCASOX5SYNPO2TERTTLR3TLR7TP73TRIB3TRPC1TRPC4TRPC6TRPM2TTRUCHL1WDFY4WIF1WT1ZEB2
Genes (31): MLXIPL SIX1 PRKCG GJB5 IL17A CXCL17 OLR1 MMP13 NPC1L1 CLDN1 EVA1A MAPK15 WT1 CLDN2 MMP1 MST1 CDKN2A TERT HCRT KIF25 SERPINA4 DRD2 NOX4 GAST FUT1 KLK6 CA9 KISS1 GRIN2B IFNG ATG9B

Column: tjg-34-10-1099.nxml--Symbol_1
Genes (31): AGT PLAC8 PLCE1 SGK1 ABCB6 TRPM2 EEF1A2 OSBPL1A FBXO2 NFE2 ANGPT2 WIF1 TRIB3 PGF BIRC7 MACC1 IL37 CXCL8 SHH AKT3 TP73 SNAI1 NLRP6 NOD2 MUC5AC AQP5 ACACB ITLN1 RDH12 IL23A APOA1

Column: tjg-34-10-1099.nxml--Symbol_2
Genes (32): MITF FLNC UCHL1 TLR3 KAT2B AKR1B10 WDFY4 CD209 PLA2G5 PPARGC1A HPGD BCL2 NRG1 ZEB2 LEPR FAM110B DIRAS3 ITPR1 IL10 GAS1 TTR FAT4 NPR3 PHLPP2 NR3C1 CXCL12 KIT MAP1B TRPC6 NGF RET CCR2

Column: tjg-34-10-1099.nxml--Symbol_3
Genes (32): EPM2A SRPX MYH11 NGFR SLC2A4 RNF152 NKX2-3 TLR7 BMX PIK3CG TRPC4 FLT3 RAB39B CD36 HSPB7 PRKAA2 SOX5 SYNPO2 GLI3 HSPB8 HTR2B CX3CR1 TINCR FGF7 LRRK2 KL PRKCB GFRA1 ANGPT1 SNCA TRPC1 PAX5

Column: tjg-34-10-1099.nxml--Genes
Genes (111): NGF EVA1A GAST BMX PAX5 CA9 SNCA MUC5AC PLAC8 AGT PHLPP2 DRD2 SHH GLI3 MMP1 IFNG TRPC6 ANGPT1 PRKCG FGF7 WDFY4 HSPB7 EPM2A AKT3 MITF CD36 IL6R CXCL17 IL37 PPARGC1A NRG1 TLR3 CD209 APOA1 NLRP6 TTR NPC1L1 ANGPT2 RET RAB39B SNAI1 SYNPO2 LRRK2 ZEB2 TERT GRIN2B IL17A PRKAA2 CLDN2 CDKN2A MLXIPL NOX4 KL CLDN1 PIK3CG KLK6 UCHL1 SIX1 HCRT HTR2B GFRA1 ACACB WT1 SOX5 MST1 IL23A OLR1 TLR7 PRKCB IL10 BIRC7 NR3C1 FGFR2 KAT2B CX3CR1 DIRAS3 TRPC4 FLNC AQP5 LEPR BCL2 MYH11 NGFR TRIB3 NFE2 EEF1A2 NOD2 PLCE1 TP73 FLT3 MAP1B TRPM2 TRPC1 MMP13 KISS1 WIF1 CXCL8 SERPINA4 FAT4 GAS1 OSBPL1A SGK1 ITLN1 ITPR1 KIT PGF CXCL12 HSPB8 SLC2A4 NKX2-3 CCR2
